Paper: PMC6131673
Gene lists read by software from the paper's tables and supplementary files (Rummagene). Names were converted to human gene symbols, whatever the organism studied; row order is not kept.

Column: fphar-09-01000.nxml--Gene
Caption: Table **3**  Electrophysiological properties and disorders associated with NaV channel subtypes expressed in DRG neurons and involved in painNav1.1Nav1.3(fetal)Nav1.6Nav1.7Nav1.8Nav1.9NaV1.10(NaV1.x, 2.1–2.3)
Genes (10): SCN10A, SCN11A, SCN1A, SCN2A, SCN3A, SCN4A, SCN5A, SCN7A, SCN8A, SCN9A
